Paper: PMC4025965 (part 1 of 3)
Gene lists read by software from the paper's tables and supplementary files (Rummagene). Names were converted to human gene symbols, whatever the organism studied; row order is not kept.

Column: NIHMS551112-supplement-6.xlsx-S_Data_5-Supplementary_Data_5_Validated_Truncation_Variants_in_Cancer_Genes
Caption: The cancer gene list (**Supplementary Data 17**)
Genes (40): TSHR, FANCA, KIT, EGFR, SLC4A7, HERPUD1, WRN, FAS, FAT4, RYR1, FANCD2, BRCA1, CARD11, BRCA2, RANBP17, KMT2C, JAK1, CSMD3, DNAH5, ERCC3, ERCC2, MYH11, ATM, CNTLN, TET2, CHEK2, CDKN2B, PML, ELN, BLM, USP6, IDH1, NF1, PCSK7, FLT3, ROPN1L, BRIP1, PALB2, ALK, MPL

Column: NIHMS551112-supplement-19.xlsx-S_Data_18-Supplementary_Data_18_Validated_Missense_Variants_using_11_Whole_Genome_Sequencing_BAMs; NIHMS551112-supplement-19.xlsx-S_Data_18-Unnamed_14
Caption: in clear cell renal cell carcinoma23; and MAP3K1, a newly discovered breast cancer gene24,25 (**Supplementary Data 10**)
Genes (191): ATR, SPAG17, UBR4, COL14A1, SH3PXD2A, MECP2, SYNE1, LNX1, SESN2, GTF3C3, ZNF846, TAF1C, TMEM176B, PMPCB, LRRC15, DIS3, PLA2R1, GPRIN3, NOD2, EFS, DIDO1, OBSL1, GTF3C2, PTGIS, MPZL2, CSPG4, GDF9, TNKS2, UGT2B17, AKR1B10, BDP1, ZNF721, ASAH1, SPG11, PPRC1, DST, BCR, NOTCH2, NOL6, ITSN2, VPS13B, MICAL2, DNAH2, P2RY11, TTLL5, BIRC6, ECEL1, RUBCN, GPR87, SH3TC1, ZNF674, MCM2, NLRP2, SLC11A2, EFCAB6, HSPG2, ICAM1, ACOT8, LIPE, IQCE, CUL7, MGA, FLRT2, DNAJC14, RARS1, GCNT2, TANC2, PIK3C2B, PALLD, JMJD7-PLA2G4B, ABHD12, PGBD5, ADAMTS14, TMEM87A, CACHD1, SNX13, GNL1, MX2, ZNF229, BLZF1, GON4L, LRP1, VILL, ZFP64, CYP4B1, LAMC3, AXL, CEP78, LAMC2, ABLIM1, ZFYVE16, DIP2C, PTPN22, IGSF10, H2AC15, ADAMTS7, TYK2, GRAMD2A, HERC2, PLA2G4C, LAMA2, ZNF594, SAXO2, LAG3, PCNT, PHKB, CELSR1, IQCH, PCDHA10, CHRNB1, ZNF335, LARS2, STYXL1, HYDIN, MTHFD1L, BTN2A1, KRT81, BAHCC1, TSC2, FLNB, TTBK2, LRGUK, SDK1, CEP290, CCDC127, MBTPS2, PMF1, ANAPC1, TGM1, FHIP1B, DNMBP, PIK3R4, TPP1, UBA7, FANCD2, FCHSD1, HTATSF1, INPP5J, LENG9, MLKL, MUC6, HMCN1, TMED3, CHD1L, PAPLN, MMRN1, XAB2, KCTD18, LRIG1, DMBT1, PAPSS1, TULP4, EGFL8, FAHD2B, PPAN-P2RY11, HEXA, ZNF212, CAPN9, GANC, ZNF488, MAN2B1, FDFT1, CTCFL, WAS, WASHC2C, AHNAK2, PKP1, POLR3D, XRRA1, SLC29A3, NF1, MYO7B, NXF1, ZFYVE9, TOP2B, PRPSAP2, DIAPH3, PGAP1, PKHD1L1, MYBPC2, SLC6A13, ZMYND10, DSG2, FGD6, SVOPL, RETSAT, IQGAP2, ITPR3, ZNF677, ADSS1, COL16A1

Column: NIHMS551112-supplement-11.xlsx-S_Data_10-Supplementary_Data_10_Burden_Analysis_Results_for_the_Missense_and_Truncation_Variants_in_Cancer_Genes
Caption: reviewed, resulting in a total of 27,280 mutations in 429 cases (Fig. 1 and **Supplementary Data 2**)
Genes (275): SUZ12, ACKR3, EGFR, CDH11, CLTCL1, CLTC, TET1, TP53, CCND3, CDKN2A, CD79A, EWSR1, SETD2, MRTFA, FOXO4, EML4, ERCC5, PER1, ANKLE1, RB1, PTCH1, CNTRL, TIPARP, CHIC2, KIT, TOX3, BCOR, PALB2, ABCC4, RNF213, FOXP1, ETV4, BRD3, NCKIPSD, HOOK3, XPC, MSH6, CRTC1, FCGR2B, CEBPA, TNFRSF14, EIF4A2, MEN1, LMO2, FANCD2, ARID1A, GMPS, TFEB, STIL, GOLGA5, CDH1, ASXL1, FANCE, APC, CRTC3, ETV5, IDH2, MYH11, NCOA2, CTCF, EP300, TRIM27, MET, LSP1, PCSK7, CHEK2, DDX10, ERC1, PML, PSIP1, NCOA4, KDR, SBDS, FRG1, RAD51B, PDGFRB, BMPR1A, ZNF331, PPP2R1A, MRPS30, KMT2A, AMER1, MSN, SSX1, HNF1A, DNMT3A, SLC45A3, ABL1, TCF12, TMPRSS2, MYH9, RET, RABEP1, SRGAP3, GLG1, NFIB, PMS1, MITF, CIC, FAS, TRIP11, SKAP1, NOTCH1, PTPN11, RPN1, WAS, IRF4, MYCL, IKZF1, FLCN, CBLB, ZMIZ1, WT1, LPP, MSH2, NUMA1, JAK1, DDIT3, MLLT6, PDGFB, EXT2, ETV1, SEPTIN6, TNFAIP3, FBN1, SOCS1, MAP3K1, AFF1, HOXD1, TFE3, HSP90AA1, FBH1, CMC4, ZMYM2, LCP1, PIK3CA, NRAS, BRIP1, BIRC3, ERCC4, CANT1, ZNF577, MACF1, PICALM, FANCA, BRCA1, ELF4, XPA, CIITA, TPR, GNAS, CD74, ZBTB16, MUTYH, PAX8, TSC1, HERPUD1, IDH1, CDKN2B, KNL1, RAP1GDS1, JAK3, KTN1, CBFA2T3, FBN2, CREB3L2, NR4A3, MUC1, ALK, SMO, WRN, PDGFRA, BLM, DICER1, BUB1B, CHD4, BRD4, ATIC, ELL, NSD1, HIP1, NPM1, GOPC, NF1, NUP98, LYL1, ABL2, MALT1, DDX5, ERCC2, CDK6, ERBB2, SEPTIN9, BCL9, SLC4A7, TRIM33, AKT1, AKT2, MLLT3, PCM1, ANKRD16, NTRK3, MLH1, EXT1, SFPQ, TET2, FANCG, CYLD, NBN, EZH2, PATZ1, ITK, CD79B, MYB, AFDN, BNC2, IL6ST, NFE2L2, KIAA1549, TRIM24, FAT1, NSD3, MLLT10, ARHGAP26, BCL7A, SS18, SYK, LIFR, MSI2, PMS2, THRAP3, JAK2, NIN, BCR, PPARG, KLF4, FNBP1, FIP1L1, NSD2, PBRM1, OMD, COL7A1, SDHC, ARID5B, MYC, DDX6, CARD11, ESR1, CREBBP, CARS1, PRKDC, NCOA1, MLF1, FANCC, BRCA2, RBM15, MAML2, ASPSCR1, DEK, ZNF521, ATM, PRF1, BCL6, GPC3, RHOH, AFF4, TCF3, NUP214, SDHD, ERCC3, NOTCH2, SMARCA4, TSC2, MN1, BAP1

Column: NIHMS551112-supplement-14.xlsx-S_Data_13-Supplementary_Data_13_Germline_missense_variants_in_cancer_genes_display_LOH_in_corresponding_tumor
Caption: a source of whole genome amplified DNA that differed from that used for discovery (**Supplementary Data 5**)
Genes (52): NOTCH2, FBN1, TSHR, BRIP1, CIC, EGFR, SLC4A7, EP300, WAS, DNAH5, TP53, BRCA2, CRTC1, FAT4, ERCC2, AMER1, MACF1, MAML2, PML, CSMD3, NF1, BCL6, TSC2, MYH9, CLTC, FANCD2, FRG1, ATM, LMO2, SMO, SETD2, NCKIPSD, NIN, RNF213, HIP1, FANCA, USP6, CNTLN, BRCA1, BRD4, PMS2, NFE2L2, TET2, ARID1A, PALB2, RANBP17, TPR, MAP3K1, TRIP11, MLLT6, TET1, ASXL1

Column: NIHMS551112-supplement-18.xlsx-S_Data_17-Supplementary_Data_17_672_cancer_genes
Caption: most significant genes on the list (P = 1.40 E-06, CASTgreater). A total of **9**
Genes (478): NFIB, NSD2, KDM6A, CLP1, PALB2, FANCE, FOXL2, PAX5, PCM1, TLX1, PMS2, SSX2, ETV5, USP6, LMO1, ATIC, CHCHD7, ABL1, DNMT3A, TOP1, TNFRSF14, TOX3, RAD23B, NR4A3, BCL3, NSD3, RUNX1, ARHGAP26, ASPSCR1, PICALM, GLG1, KLK2, PRCC, HSP90AB1, CCNB1IP1, STIL, NF1, NKX2-1, KAT6B, TLX3, ANKLE1, PAFAH1B2, TFRC, DNAH5, MYCL, NCOA4, FGFR1, TCL1B, AMER1, WAS, KDR, SSX4, ZNF521, TCF3, ZBTB16, COL7A1, ATF1, MITF, CARS1, HOXC11, BRD4, IGL, MUTYH, EXT1, IL2, P2RY8, MLLT1, ANKRD16, KRAS, PAX7, AKT2, SEPTIN9, FANCG, HSP90AA1, DICER1, FH, NCOA2, TSHR, CSMD3, CCDC6, CDH1, FANCF, RNF213, AFF3, SET, LSP1, PATZ1, CDK6, HOXD3, ERCC3, BCL10, KTN1, CNTLN, SS18L1, EXT2, MN1, HRAS, COL1A1, KAT6A, SOCS1, PHOX2B, LHFPL6, ARID1A, CREB3L2, SETD2, TRIM27, NCOA1, LMO2, KDSR, MLLT11, BCL9, CBFB, ECHDC1, PMS1, FAT4, ZMYM2, CTCF, POU2AF1, GRIK1, GMPS, EIF4A2, PSIP1, ERCC2, SOX2, CIITA, IRF4, PPARG, PAX8, TAF15, TET1, SUFU, EP300, HOXA11, SBDS, PRDM16, BRIP1, NIN, RHOH, PAX3, BLM, LTO1, TRIM33, NUTM1, ZMIZ1, ACSL6, FBXW7, BRD3, PBX1, COX6C, CNTRL, FUS, NFKB2, DDB2, SFPQ, NUMA1, MYEOV, DUX4, NSD1, EML4, H4C9, NTRK3, CLTC, OMD, RAP1GDS1, MDM2, TCF12, ETV4, ZNF384, NBN, NRAS, SKAP1, PER1, ESR1, WT1, HOXA13, HOXA9, TRA, GPC3, MSH6, CDX2, OLIG2, ASXL1, DDX5, FANCA, TCEA1, CRTC1, CTNNB1, LPP, TRIP11, RAF1, GATA1, BUB1B, ACTL7A, XPC, CCND2, MSI2, NTRK1, KIAA1549, FLT3, FGFR2, PRKDC, MSH2, TFPT, HMGA2, ETV1, CLTCL1, RPL22, MPL, BCL6, AFDN, CD79A, TSC1, CDK4, NUP98, FAT1, FCRL4, FRG1, ERG, CDKN2A, WRN, FEV, RYR1, IKZF1, GOLGA5, PTPN11, CEBPA, CCDC170, FCGR2B, RET, ERCC4, ELN, BRAF, TAL2, CANT1, TFE3, SMAD4, IL6ST, DDIT3, ARHGEF12, CHEK2, NPM1, GATA3, PTEN, PML, SS18, XPA, PIM1, GNAQ, TRIM24, ERCC5, EGFR, HOXD13, SLC45A3, RBM15, ARNT, TET2, CBL, HOXD1, FANCD2, ERC1, MYC, PRF1, GOPC, JUN, FGF3, ABI1, LCP1, RAD51B, KLF6, PCSK7, SRSF3, CBFA2T3, CHN1, GATA2, POU5F1, CCND3, MAF, KMT2A, SH3GL1, CARD11, MLLT6, SLC4A7, FBN1, KMT2C, TSC2, CBLC, BTG1, FAS, DEK, PDGFB, MLF1, NONO, BCOR, FANCC, LASP1, MLLT3, BCR, FGF19, BRCA2, MNX1, TMPRSS2, MLLT10, NACA, CSMD1, CMC4, TTL, JAK1, SDHD, SPECC1, ROPN1L, DDX6, FLCN, ZNF365, CRLF2, CDKN2C, SEPTIN5, PDE4DIP, CDKN2B, ABCC4, IL21R, MAML2, AFF1, FIP1L1, TPR, JAK2, MYCN, TNFRSF17, KLF4, BCL11A, BABAM1, BRCA1, GPHN, MAFB, CEP43, CDC73, MYH9, REL, FOXP1, STK11, MUC1, CYLD, NOTCH1, AKT1, SDHB, TPM4, BNC2, RNF146, SMARCA4, MRTFA, PIK3R1, TCL1A, ACKR3, SDHC, CRTC3, PPP2R1A, KNL1, ITK, SRGAP3, MYH11, TFG, PTCH1, AKAP9, IDH2, MYO18B, LCK, TP53, JAZF1, FBN2, HERPUD1, FGFR3, CNBP, PLAG1, THRAP3, RANBP17, MAP3K1, ELF4, MSN, SMARCB1, MACF1, HMGA1, NOTCH2, NUP214, ETV6, EWSR1, CBLB, ZNF577, TFEB, NF2, PDGFRB, SSX1, MLH1, JAK3, ZFHX3, BCL11B, FBH1, GNAS, CHD4, HIP1, EZH2, ACSL3, FNBP1, ABHD8, ABL2, KDM5C, LYL1, DDX10, CCND1, RECQL4, VHL, HLF, SMO, MDM4, RARA, CREB1, PBRM1, FOXO1, BAP1, SYK, MALT1, ELL, TAL1, AFF4, HOXC13, MRPS30, ROS1, GAS7, FSTL3, CD74, CREBBP, FOXO4, HOOK3, PRKAR1A, NCKIPSD, ARID5B, FLI1, CDH11, ELK4, LIFR, APC, RPN1, MEN1, PIK3CA, TERT, NFE2L2, MET, KIT, PDGFRA, BMPR1A, CHIC2, ATM, IDH1, FOXO3, CD79B, TIPARP, MECOM, TNFAIP3, RUNX1T1, ZNF331, ALK, BCL2, BCL7A, BIRC3, ERBB2, MYB, SEPTIN6, EPS15, RABEP1, MAP2K4, SUZ12, HNF1A, SDHAF2, FGF4, RB1, TPM3, PRRX1, HNRNPA2B1, CIC, HOXD11

Column: NIHMS551112-supplement-13.xlsx-S_Data_12-Supplementary_Data_12_Germline_truncations_display_LOH_in_corresponding_tumor
Caption: 115 of which are in 40 known cancer genes (Fig. 1, Supplementary Fig. 2, **Supplementary Data 4**)
Genes (572): PKHD1, ALPK2, MICAL1, BAIAP2L2, ZNF561, POMT1, AFAP1L1, USP6, SYNE2, TPTE, INPP5J, PLA2G3, P3H1, EME1, CD276, MYEF2, TNFRSF13B, BABAM2, GPAM, KRT38, SPNS3, MED17, CAPRIN2, TSPAN4, NIFK, NLRP13, ENTHD1, ZNF613, SESN2, ITIH1, DNAH10, ZNF277, LY6D, KCNH5, RBCK1, MSH3, NUSAP1, CCT6B, RSPH10B2, CCNDBP1, NPC2, GJB4, NACA2, SERPINA12, ZNF622, MAP3K5, RRBP1, ZUP1, APOBEC3B, GSTO2, MYH4, ZNF551, TRIM65, ZNF667, AADAC, ECHDC3, PRIMPOL, MS4A5, ZCCHC4, LRRIQ1, AMZ2, F2RL1, TMED3, MAN2B1, SERHL2, KANK4, ZNF135, SNX32, CHST5, FLT3, LRRC46, PRPH, PIK3C3, P2RY4, ECHDC2, SSX5, TAS2R46, ZNF514, DCHS2, TAS2R7, ASB16, MOGAT1, MAGEC1, TMEM171, VNN1, PTPRM, PCDHB14, EPS8L3, HMMR, MFSD6L, NUDT6, TULP4, UTP14C, PPP2R2C, RHOT2, IGSF22, SOSTDC1, FCN3, C6, SLC34A2, AFMID, MLNR, FUT7, CCDC51, NLRP8, PDE5A, ASPDH, VPS13B, CHCHD4, SLCO4C1, BTN2A2, TAS1R1, SLC38A12, ZNF440, ZNF506, ZNF765, CSF2RB, PCDHB3, PLA2G4F, SPATA7, SLC25A32, GPRC5D, KATNIP, NEUROG3, WDR49, PCDHGA11, UBQLNL, CLTRN, CYB561D2, ZNF93, SKIC3, BSND, CLCNKA, SLC6A3, COL9A1, MEPE, CARD9, GAL3ST2, ELN, SDSL, ACTRT1, SNAP29, FCHSD1, TAS2R3, MTHFD1, MS4A4A, CHEK2, ZNF620, SLC26A8, PPP1R15A, CCDC62, FBXW8, ZNF433, CDK5RAP1, ANKRD6, STARD4, IQCE, ALK, EFCAB5, CCDC191, AHCTF1, PLEKHA8, EDEM1, MMP1, LPA, PIGG, RYR1, MOS, NOC3L, UTRN, ALKBH3, EPN3, SIDT1, SDK1, SLC5A4, NLRP14, IQCH, GBP7, PNLIPRP3, PKHD1L1, TRIM37, TAS2R30, ABCG2, CTH, EVPL, ABCA8, CGNL1, AOAH, OVCH2, LARGE2, RIMBP3, ZNF227, DEFB126, CBX2, EEF2K, TRIM15, TMEM87A, KRT33A, PASK, ADCY7, LMBRD1, HEPH, ZFYVE16, NUP107, ZNF674, P2RY11, CLCN6, RNF207, CAPS2, LPO, ZNF224, DDX60, ACTR1B, TCIRG1, TOM1L1, C1QTNF9, HSPA6, TBC1D28, SLC7A13, TRPM2, NHERF4, SLFN11, ZNF546, YWHAE, RASGEF1C, PAM, TTN, MYBPH, CPNE2, GRAMD2A, TAGAP, UPB1, ENDOD1, ZNF596, MUC16, MIF4GD, SNX29, COPS4, FCN2, ZNF813, PCDHB1, MGST2, GANC, JAM3, GGT1, APIP, HERPUD1, PEX12, FBXW10, CHI3L1, TMT1A, SPHK1, RHCG, VRK3, DNAH2, RRP8, PCK2, KIAA0753, CSMD3, SFXN2, TOGARAM1, PPID, CHIT1, BTBD7, AHNAK2, DDX25, TBKBP1, PACC1, TEX2, EEF2KMT, LGALS3BP, ZNF772, GPSM2, ZNF35, FLG, DSCC1, RAD51C, SLC10A1, ACOT8, TCP11L2, MRO, TTBK2, COL28A1, HTR3E, RMDN2, CCDC38, OLFML3, ZNF79, NAP1L4, CATSPER2, H6PD, CCDC146, FANCA, ATP6V1G2, RAPGEF3, DNAH9, BRIP1, NCF1, CYP2D6, LRRC37A3, GP1BA, ABCA9, TGM4, CYP3A5, PIWIL3, PDXDC1, AGXT2, PTCHD3, DDTL, RIPK4, CCDC78, DLL1, CPZ, COL13A1, SERPINA10, DGKG, JAG1, KRT15, USP54, PABPC3, TRIM31, KRT25, PTPRH, DCUN1D2, DOLK, NBEAL1, RASGRP2, TEKTL1, GOLGA3, RMND5B, LAMC3, CEACAM7, PSG5, CCT8L2, USP4, FANCB, KIF24, CD36, LILRB1, GMPR2, TPRG1L, MEAK7, LRRC31, PTGIR, MMP21, PSKH2, B3GNT4, CD300LB, IFT81, CD180, SAXO2, PTGES2, BRCA2, NOL3, ZNF721, TMUB2, CA5B, PKD2L1, KALRN, SEC31A, PPFIA1, PSG6, BRCA1, PNPLA7, GALNT5, CNKSR1, ALOX15B, SH3PXD2B, PUM3, EIF2AK1, CCDC87, VPS13A, NBEAL2, ZNF835, CCHCR1, SLC36A2, L1TD1, FBXO39, KCNRG, CDC20B, ATR, AKR7A2, P2RX7, LRCH3, MYH1, JMJD7-PLA2G4B, PTCH2, EGFL8, ZFYVE21, DHTKD1, ZSWIM4, LIPE, ASIC3, UNC93A, ATRIP, ARMC9, DPEP2, AKNA, CD5L, PTGER2, ME1, TTC12, MLKL, FAT4, PDE11A, ZNG1A, RANGRF, ANKRD26, EPSTI1, TSSK1B, WDR27, HYDIN, IFI44L, HEPACAM2, GPR84, CC2D1B, ZNF778, CIDEB, ZNF543, DMGDH, GBP5, DNAJC15, DFFA, KRT24, CTSB, PRSS12, LMO7, TBC1D5, ACBD4, CARD10, GAS2L2, ZBTB9, DLL3, ZNF417, ZNF544, LPIN3, PROX2, ZNF618, QTGAL, MS4A14, GTF2F1, POLK, LIG4, MRM3, MCM9, ATPSCKMT, FAM124A, CCDC148, TP53AIP1, CA1, MYO1C, LCA5L, ZNF28, PRKCA, RBL1, MYO1H, TJAP1, GLT8D1, PLA2G7, SLC6A16, ADCK2, TEX13B, LIMA1, UPK3A, CIMIP2A, ATM, TTC22, QSOX1, TUBGCP3, CMA1, TACR1, AZU1, CFAP251, REG3G, DMD, RFPL4B, CHRNG, XAF1, TMPRSS11D, MAP3K15, PLA2G4E, FANCL, PANX3, GPR151, C7, HAVCR1, ZSCAN22, LDHC, RPUSD4, ANPEP, CES3, GPS2, PBX4, PSMC3IP, TMEM255B, SPATA4, NQO1, MUC17, AOC2, GH2, BIRC5, UGT2B4, SPAG8, PPEF2, CYB5D1, ASMT, STX6, CEP72, H2AC1, SLC5A1, SYTL1, ELAC2, CPNE5, SCN4A, C2CD3, MMP8, MTERF1, CEP192, MMP27, GIP, TRIM16, RDM1, ADGRF3, PCDHGB6, GABPB1, ZNF776, TMEM61, RANBP17, ALOX12, ZMYM5, INCA1, ALDH1B1, DRD5, SYT15, ZNF528, LRPAP1, RGS6, PEX11G, SACS, CTNNBL1, ROPN1L, ETFDH, A1BG, STATH, XDH, PALB2, FLG2, SFXN3, ABCA6, LRRC8E, MCTP2, ITGA10, IL20, USH1G, ZNF556, SLC43A1, ACACB, FBXW10B, DEFB1, BTNL3, TCHH, STBD1, KRTAP5-1, MRPL32, MMEL1, ZSCAN5B, H4C13, CXCL6, EMILIN2, IL3RA, TTLL3, CIMAP1C
